Paper: PMC8857234 (part 3 of 3)
Gene lists read by software from the paper's tables and supplementary files (Rummagene). Names were converted to human gene symbols, whatever the organism studied; row order is not kept.

Column: 41598_2022_6752_MOESM4_ESM.xlsx-significantly_regulated_genes-Gene
Caption: BCs were isolated from the **3**  Supplementary Table 3
Genes (2112): PLCG1, PTCRA, ATP8B4, PARP10, ZNF285, ESAM, SLC2A5, TRIM69, FADD, MRNIP, KEL, MYLIP, KL, RPS23, CMTM5, NDRG2, ARHGAP23, AXL, ACBD7, MYCT1, SLFNL1, CHRNG, TINCR, CCR4, FAM241B, HROB, SPRED1, GPR63, CACNA1I, NLE1, FBXO6, CD96, MMP19, PLIN5, TMEM140, CNGA4, BLZF1, KIAA0040, HEMK2, C1orf21, PCLAF, SIPA1L2, GDF11, BMX, ALPK1, ST14, FSIP2, CDHR3, PSMB9, EDAR, NBN, FAM120C, KCNN3, VSIG1, TFEC, MTF1, TMEM63C, ISG20, ADGRD1, GRN, SLC8A3, FOSL1, FAM184A, RPS4X, MAP1LC3B, IQSEC3, C1orf226, AKAP6, MGLL, SLC22A17, EXOC3L1, CDC20, CSNK1A1L, HLF, USP51, DYNC2H1, CLEC1B, TLR5, DRAP1, CHEK1, PLEKHH2, ITPKC, NME8, ZNF19, RPL32, LMNB1, PHC1, DOCK9, ITGA6, STXBP4, TOR1B, PTPN13, CCNB2, SCARB2, SECTM1, APOL4, CLEC10A, GPR183, RPGRIP1L, MGAM2, PNMA3, RNASE2, H4C3, MS4A4A, ELF1, KREMEN1, APEX1, OLFM2, RGS13, RMI2, SLC5A5, SQOR, FLT1, CHST13, MXD3, FAM167A, ZWINT, RPL24, RGS19, TFPI, FAXDC2, ZNF853, NAP1L3, KIAA0319L, SCD, THNSL1, SUCNR1, TNFRSF13C, CDKN3, IL15RA, SKAP1, LYL1, IFIH1, ANKUB1, SRGAP1, GPRIN1, CFAP54, NEXMIF, VSIG10, ACVR1C, PCNX2, PLEKHA1, METAP1D, RORC, TMEM38A, CACNA1C, SAMSN1, MELK, STARD13, NXF3, IQCK, MS4A2, NWD1, HERC6, STIL, SERPINB10, CHRNA5, TSEN54, PIF1, GOLGA6L9, EMP1, DDN, CNP, MPIG6B, H1-2, SLC16A10, TMT1B, CFAP58, CENPN, MND1, DOCK1, ZNF396, PRR16, PGS1, TNFRSF17, SLC45A3, ZNF200, CITED4, MTUS1, FAR2, PIP4P2, CD24, STXBP1, EEIG1, DOCK4, PHC2, PGD, HSPA6, MFSD2B, TIFA, MAPK10, GCA, OBSCN, CNIH2, ZNF577, GOLGA8A, CSF1, CEP70, PROM2, GSTO1, PIK3AP1, PRRG1, TLR2, BEX2, RYR2, SLC22A23, IRF9, BICC1, HPD, LIPH, BAK1, LURAP1L, DNAH6, MAMLD1, S100A6, SPINK9, LACTB, ASGR2, HLX, STAP1, YIPF1, WDR54, EDNRB, EGF, UNC45B, RHBDF2, KIF20A, IGF1, CRISP2, SAMD15, LAMP3, GPT2, NSUN7, TXNL4B, TMEM132D, GUCY2C, CYP1B1, NFIL3, USB1, POLR3E, PPBP, PTPDC1, ZNF135, FAM110B, AGMAT, ATP2B2, AMHR2, RPLP0, NLGN2, LTF, TRABD2A, SNED1, RIPOR3, CKAP2L, CD163, KLF6, INHBE, CEP162, PKMYT1, CCR6, STS, KLHL3, PKHD1L1, TMEM92, SIGLEC14, SH3GLB1, GGT7, PRRG4, MANSC1, HDC, CDCA5, ATG9B, SYT17, DDX60L, TNFSF13B, OPLAH, TEF, ZFYVE9, TMC4, PAPPA2, PKIA, MT1X, HSPB9, H3C10, SPRY2, CRISP3, SLC12A8, TMEM204, DRAM1, ZNF860, TMEM144, KIAA1671, ICAM5, SCML1, ADORA3, RNASEL, AKIRIN2, HORMAD1, FZD5, CACNG8, CMC2, LY6G6C, COL6A2, POU6F1, RUBCN, CTSF, WNT5B, RCAN3, C5orf63, LMO2, TIGD4, B3GNT8, RNF135, E2F7, TGM3, CLIC5, CA6, TTC24, IFI44L, WNK3, RAB10, RAD51, PLXDC1, ASB2, TMEM45A, PDE3A, IGSF22, HYKK, CPA3, HABP4, GBP6, AMPD2, SPAG8, ASTL, STYXL1, CDC25C, H1-6, BLVRB, LYRM4, ACSL6, OASL, CKAP4, RNF207, LGI4, AMIGO1, FAM3B, C1GALT1C1, SEZ6, H2BC15, PLVAP, TPX2, H2AC6, FAM20A, RPL11, SAT1, USP18, CELA1, CEP112, CDCA2, SHISAL2A, ALAS1, RNF144B, OAS2, APBB2, CACNA2D3, DAAM2, SPATC1, ZNF354C, CNR1, MS4A1, AMN1, EREG, HELZ2, S100A9, KIF2C, GLRX, SNX10, C1QTNF7, DEPDC1, MCOLN3, LRG1, CCIN, GATA3, NLRC4, S1PR1, KIAA0319, RAB20, ERICH3, MARCO, RUMY3, LZTS3, VSIG4, TBKBP1, PI16, CCDC17, GCSAML, CR2, HLA-C, MYO1B, CDCA8, TMTC1, PLK1, IGSF9B, IFITM3, BNIPL, ZNF573, LIPT2, TLR4, GAL3ST4, MAP2, ZNF667, ZSCAN23, STAR, FAM229B, TDRD9, FAM171A1, DNAJC13, BCKDHB, DOK3, AP5B1, RPSA, FBXL16, TTC9, TRIM22, NRP1, CLEC12B, PTPRS, MYL12A, TCN2, GRAP, ZDHHC15, SFTPB, PPAN, KIF23, ZNF208, MTHFD2, ADAMTS10, LCK, LGALS3BP, VPS9D1, PIERCE2, TMC5, F5, PCOLCE2, MAOA, TRPV4, CENPE, INSC, OSCAR, LRRN3, PCSK6, MT1F, RAD54B, YAE1, ATF3, ST6GALNAC1, SERPINA9, SH2D3A, CDON, SESTD1, CYP2B6, MILR1, PARP11, SORCS3, GALNT14, C17orf100, EPHB1, ALPL, GTPBP2, SORBS3, IFI35, IMMP2L, CAMK4, LMTK3, LARGE2, FAM117B, SPINK4, ZNF418, NR1I3, FAM151B, PF4, BNIP5, JUP, SCN9A, RAI2, C2, AMOT, RIGI, GADD45B, BPI, FCGR1A, ANLN, ITGA9, BRI3, IFI27, CMTR1, RUMY2, ADCK1, MSRB2, KPTN, MEGF9, CORIN, ALKBH4, RGL1, MKI67, H4C8, EPB41L5, DHDH, IGLL5, NECTIN3, CLDN9, GBP4, F12, IFT56, EDA2R, ME3, APOL6, H1-0, IFITM10, CDR2, TKTL2, TPTEP2-CSNK1E, EEF1B2, FKBP9, RAD51AP1, FCER1A, SOCS1, SHFL, PLXDC2, RCVRN, GPRC5C, CD63, TMEM86A, MYLK4, PRKCA, DGKH, FCGR3B, OXNAD1, WDFY3, CD200R1, CLEC4D, EHD2, TACSTD2, FAT4, MACIR, GSDMD, GCM1, ADAM12, TLCD4, DDR1, KCNH7, LHFPL6, BRCA2, KLHL8, YPEL4, RETN, SORCS2, SLC22A4, SOFU1, XRN1, MUC1, LIPM, ADAM17, C1orf162, NAP1L2, MCEMP1, EXOSC4, A2M, CENPK, THEM5, FAM174B, FCAR, RASSF6, H4C4, PTPRK, CCDC150, RPS25, TYMP, MATCAP1, HAUS4, SUSD4, SLC9B1, CARMIL2, COL7A1, ZNF793, NEIL3, C1QA, ACVRL1, NRBF2, RPL5, CCDC141, CEBPD, GSTM3, RRAGD, CD3E, EXOC6, CA12, IL10, OR52K2, GPER1, RP2, SCN3B, EXPH5, RPS15A, TGFA, TRIM25, SEMA4A, CCDC71L, RPS14, SPINK8, COL11A2, RPL4, CTSA, IFIT5, CD8B, EBF4, FLVCR2, ELL2, IL5RA, FGFRL1, PTPN14, ACE, DRC10, BBS5, GPD2, SAMD9, DTX3, MZB1, PTGDR2, GAS7, DHX58, LOC728743, CLU, IRAK3, CD59, HNRNPA1L2, MTFP1, STAT1, FCGR2B, CLEC4E, EEF1A1, ATP6V0E1, TCN1, TRPC1, NQO2, CHRM4, PCMT1, CMTM1, HK3, PIP, SIRPG, PLSCR1, NUDT11, HECW2, PLSCR2, SCUBE2, AKR1E2, TRIB1, ARHGEF37, SATB2, RAB33B, NEXN, GTF2H2C, MYOF, CAV2, LYSMD2, IRS2, BICDL1, AURKA, LDB2, SPAG16, DEPDC1B, LTBP1, SMCHD1, TOMM7, FITM2, ASPM, ZNRF3, CHRNA2, CALHM5, IL27, IL1R2, CLVS1, BCL11B, FRAT1, PLEKHG6, TSHZ2, CIT, RPS26, SYNPO2, KANK1, TPPP, PKD2L1, NEURL1, ACVR2B, CA11, PATJ, IDO1, TREML1, ELOVL3, TTC21A, CELA2A, CELSR2, GTSE1, CFB, CDC45, GUCY1B1, HGF, CRISPLD2, STEAP4, PHLPP2, MERTK, GPSM1, CMPK2, LILRA6, FAM124A, GASK1B, CCNI2, SYN2, GJA4, TTC28, GPR146, ARL4C, CLIC4, LIN7A, CBR3, UBE2L6, GCH1, NKPD1, KLHDC7B, OTOF, HDAC4, SHOC1, SARDH, HMGB3, ZNF157, CDCA3, ADAMTS17, HJURP, UBE2C, IL18R1, GPA33, HESX1, TMEM236, CAPNS2, SLC67A2, CXCR5, TMEM165, WARS1, SLC67A1, KIF1B, C2orf66, TESPA1, ZNF566, INHBA, ATP6V1C1, PARP14, MDK, GPR160, S100A8, KCNA6, RNASE1, MYO10, FBXO39, CD38, CYB5R2, UBQLNL, LTK, HMCN1, UBAP1L, NUB1, CAV1, DDIAS, DYNLT5, ABTB3, TP53I3, FLT3LG, KLLN, IHO1, PLAAT1, CACNA1H, GYG1, ABCD2, KCNE1, CD274, CASP5, TIAM1, JAG1, SDR42E1, ILDR1, CLEC18B, ABCA13, UBALD2, ARL10, TRAFD1, MSR1, KIF5C, NUSAP1, FCRL3, IL7R, SEMA3B, RNASE3, IL11RA, ENDOU, B4GALT5, LGALSL, RGS18, ZCCHC12, BEND7, CHPT1, PIGL, C8orf88, MRAS, CENPF, TFF3, ZNF563, VEGFB, PLXNA1, LYVE1, LBH, ALOX5, NT5DC2, LVRN, DST, HBD, SRBD1, TCTN2, DBN1, ZNF331, AQP9, DISC1, DSC2, CD53, BTBD18, ETV7, ALS2CL, HAVCR1, RPS18, B3GALT2, ACOT11, STAB1, SMCO4, ALDH1L2, PLXNB3, CHMP2B, LRRN1, AURKB, MEF2A, E2F1, TBK1, CCNA1, CLEC18A, PML, NUDT12, CTSD, TRIM32, ARLN, PLAC8, CHMP5, ZNF550, ECHDC2, CLSPN, ZNF382, CDK20, AGRN, APOBR, BCL2L14, CEACAM4, TMEM158, CRYM, TRAF1, RPH3A, CLEC5A, NECTIN2, SMIM14, ARL14EP, RPS3, INSL3, ABCA1, DNAH17, SDC4, SLC22A1, TLE2, PTGES, SLPI, CD4, PNPLA1, KLF10, IFI27L2, STX11, GCNT4, SERPING1, DCHS1, ACOX2, MAOB, NAT1, PLD4, TRMT1L, LMO7, MAL, TNFSF10, IRAK1BP1, POLQ, DHCR24, RASGRF1, TC2N, POU2AF1, SLC6A13, STAC3, MSRB1, RRM2, FOXC1, TRIQK, FBLN7, ZNF496, SLC25A34, IFI16, ASAH2B, CPAMD8, GZMK, FFAR3, ADGRA3, HMMR, KCNH8, ITGA1, DRC7, OR2B6, TNNT3, OLFML2B, BCAT1, INSL6, SLC6A9, ZNF705A, HTR6, CLTCL1, OOSP1, LMOD1, HSD11B2, SMIM10, NHLH1, PIWIL2, ASPH, ABHD12B, CAPN5, MAP2K6, CP, FGD4, RTL6, NFE2, C3AR1, RPS27A, ADCY4, COL13A1, ZAP70, WSB1, PTK7, MARCKS, NPAS2, SLC7A11, CD163L1, LHFPL4, PTPRN2, ZNF438, ACAD11, ARMC12, MAK, PCDH1, TFAP4, DZIP1L, PRRG2, DNAAF1, PFN4, PIH1D2, CMYA5, PMEPA1, NSG1, PDGFA, ARK2N, C1QB, CCR3, SLC68A1, SCN5A, GLIS2, TNFAIP3, HPCAL4, ABHD3, ANKRD2, SLC5A9, TOMM40L, ETS2, FBL, ST6GALNAC6, ZNF287, ARMH2, MT2A, PRPF40B, ADM, RPL6, FGFR4, VSIG10L, KIF4A, CNN3, CCDC85C, H2BC18, IL18, MICU3, STOML1, AP3M2, ANKRD33B, NAPA, IL24, SDC2, CEACAM6, GIMAP7, FAHD2B, CXCL10, CXCL8, TXN, MPO, KCNH2, PYCR1, ZNF229, NRN1, CC2D2A, XAF1, MCF2L, E2F8, RPL10, ABLIM1, PEAR1, RPL19, HLA-DOA, IRF2BPL, SLC25A37, UPB1, NMT2, TMED8, TG, TMEM25, TIMP3, GABRR2, GBP5, NSG2, KIAA1958, TRIM58, ZNF541, ALOX15B, H1-4, FUT7, RPL10A, OMG, TXNRD3, FANCA, ABLIM2, FCER1G, ST6GALNAC3, APOBEC3F, IFI6, SLC7A8, FKBP5, ZNF703, KIF5A, GPR162, DYRK2, CES1, DACH1, LIF, APBB1, TLR8, LY6G5C, ITIH3, BST1, CD22, TRIM6, CCR7, SAP30, PHACTR1, REEP2, ZNF366, AQP10, TMIGD3, GALNT12, VAMP5, TMEM119, PNPT1, LHFPL2, DPP4, HSD3B7, PGLYRP1, TMIGD2, PLTP, GNAI1, ZBTB32, SULT1B1, MATK, PSTPIP2, KRT73, GSTO2, SNX22, SLC25A24, CKMT2, EFCAB12, ZNF548, H4C12, PDCD1LG2, KIF18B, STARD9, SMAP2, FAAH2, CXCL2, ACSM4, VASH1, LTBP3, OSCP1, PIK3C2B, RPS8, SLC4A9, H2AC11, VEPH1, NDC80, KCNJ2, EPSTI1, FFAR2, TOR1A, PLPP3, RASGRF2, PHF11, MMP8, PZP, FRMPD3, PLIN3, ZNF711, STPG2, GBP1, GP9, MYLK3, TBC1D2, PPP2R3C, GJB4, ARHGAP29, QPCT, PLXNA4, IRAK2, NCAPH2, ANKRD34B, CCL27, SNPH, SYNPO, XIRP2, ELAPOR2, CDHR1, ANXA10, NOSTRIN, RPL35A, USP44, SIGLEC16, PLEKHG4, KLHDC8B, RASGRP1, CCDC121, FCRL5, CD40LG, MYO7A, FPR2, PTGDS, SLC9A1, LSMEM2, IFIT2, DDAH2, GAS2L1, LPL, FAM209B, AMPH, TSHR, ASPDH, SDK2, ZC3HAV1, CHMP7, FMNL3, MAPK14, APOL2, MARCHF9, UPP1, NMNAT2, STK3, FAM169A, CTNNAL1, DBNDD1, OPRL1, IFITM2, GBP3, RFTN1, LILRB3, F3, KRT72, AANAT, LY6G6D, ZNG1F, TTC39B, NTN5, STMN3, MOV10, SCAI, TMEM60, C12orf42, NR1D1, ZCCHC2, SLC40A1, TNFRSF21, AZIN2, TMEM150B, CYP26A1, H2BC11, NDUFB3, SRGAP3, FHIT, YWHAH, LRWD1, IL1R1, FN1, DLGAP5, LYRM1, HPGD, ADAR, GOLGA7B, CD177, FNDC8, TCEAL9, MYL9, COL6A1, APOL1, CLEC6A, TRIM38, SERINC2, POU5F1, MOB3C, ADPRH, LGALS9, TNK1, C10orf105, CKS2, MAP9, COL17A1, SELP, SRGAP2, SPON1, HNRNPLL, ZNF429, BATF, TMEM252, CSRP2, B4GALT4, CDKN2B, PFKFB2, RPL38, ELOVL7, ADAM9, PTEN, AZI2, ZNF608, ZNF442, MPZ, TCF7, ANKRD31, VWA7, FAM194C, CTSG, PPT2, BUB1B, IFIT3, RMI1, GPRC5D, HERC5, BAZ1A, TUT7, RPL13A, DDO, RORA, HSPA2, ORC1, BST2, CLEC2B, RGSL1, MX2, GPRASP1, TSPAN9, PASK, SLC4A11, DTL, N4BP3, ERG, SIGLEC5, RNF24, INPP5J, KBTBD6, CCDC152, ZNF599, LPO, TAP2, THEM4, BMAL2, RGS16, CRACD, IFI30, EIF2AK2, MAD2L1BP, CHGA, COL19A1, DUSP2, TRIP13, NIBAN3, CDC42EP3, TMEM217, ZBP1, CENPW, CASS4, SLC29A2, B3GNT5, TENT5A, ZNF230, P2RY10, INHBB, GPR27, AK5, GRAMD1B, CACNA1A, TRIM21, PPP1R3B, ZNF395, CENPM, SLC1A3, EXO1, ANG, RPS27, CENPV, GLI1, TXLNB, NR4A1, IL10RB, SMIM10L2A, HTR3B, PLBD1, PLOD2, MX1, IFITM1, RAB1A, RPS17, A3GALT2, NEFM, SHROOM4, TAP1, NUF2, SLC27A3, ZNF827, GALM, OIT3, ARL4A, SCART1, ETS1, THBS1, RAB42, ZNF248, SEMA4G, BCL7A, FAM89A, CDC25A, TNFAIP6, SLC4A10, DPY19L2, FBLN5, SLC9A8, ZFP30, FSTL4, CACNA1E, ADD2, SLFN12, KCND1, AICDA, CCDC102B, KIAA1614, NDUFAF1, SH3TC2, TTK, AHNAK2, EEF1G, GPR17, SLC26A8, OLFML2A, H3C6, CEP55, INPP4B, RALGAPA2, RNF10, AASS, NOTCH4, SMAD1, FBXL5, NCAPH, TRPM2, ZNF416, PTGER3, SLC3A2, ANKRD22, CYSTM1, CD8A, JDP2, DRC1, FAM110C, RAPGEF3, PPP1R3D, PCYT1B, MT1E, FLT3, KIF11, RPL23A, PRKG2, SELL, CCL28, DHRS3, SPAG6, CBS, KCNK13, RPL9, BIRC5, PTCH1, OLFM4, FABP5, PATL1, SLIT1, APOBEC3A, ST8SIA1, CHDH, EDARADD, CCDC66, ACOT9, JMY, GRB10, CNR2, TGM2, ZDBF2, GADD45A, CENPU, ABCB11, SH2D1A, SERPINF1, DPH1, OLAH, MYBL1, LEF1, KCNJ15, CEACAM8, PACSIN1, S100A11, CREG2, ADAMTSL4, TROAP, PIMREG, CD3G, SIGLEC1, CYREN, SKA1, CDC50B, ADCY10, EPAS1, RBFOX2, HAPLN3, BTN1A1, AP3B2, TMEM255B, LMF1, RNF175, ZNF551, DAPP1, ATP6V0E2, RPL3, KIF14, CCDC136, LAPTM4B, IL18RAP, NOP53, SEMA4C, EML5, TOP2A, ATP8A2, PMEL, DEPDC7, EYS, PTP4A1, KLHL13, HLA-DQA1, STOM, DSCC1, S100P, ENGASE, C2orf15, ADAMTSL5, TDRD7, SMOX, CAPN13, LILRB4, H3-5, ERI1, UGCG, AP1M2, FBXL13, RAB13, PTH2R, LSMEM1, MED12L, GNG5, DHRS9, ACSL4, EPDR1, BAMBI, DNAI2, ETV5, SDHAF3, SMPD3, POC1A, JCAD, OAS1, TASL, RNF222, KIF24, FHL2, ROPN1L, ACO1, TARM1, ITGB8, H2BC12, NATD1, LY9, ATP1B2, AZU1, MCTP1, COL4A2, DIAPH3, MAP3K6, S100A12, GJB5, KIFC3, KIF15, ITGA7, IFI44, DOCK6, SLC25A18, TMEM40, FAS, OR52B4, SPNS3, RIN2, CHIT1, CARD6, GPR15, CTF1, IFIT1, CTRC, SH2D4A, NOXRED1, CDT1, LAP3, KLF12, ZNF256, SEPHS2, ZNF883, CCR9, CABP4, LCT, RASGEF1A, SYNGAP1, TNNT1, DYTN, JAK2, FOLR3, HFE, CHIC1, CDK14, TSPAN16, ITGB3, SIGLEC11, H2BC5, NELL2, ZNF30, EIF3L, THEMIS, MAN1C1, SLC29A1, PTGR1, SERPINA11, TULP2, RNF213, LRIG1, CC2D2B, WNT1, SLC51A, WDR17, ROBO3, SMTNL1, PBK, GIMAP4, AXIN2, CREB5, GINS1, PLD1, ADAMTS4, IDH1, ZIK1, REC8, MLKL, CD6, PRKCE, CIB3, PRDM5, FASLG, ANXA3, GADD45G, HSF5, EPHA1, ZNF74, SAMD9L, GBP2, APBA2, ALOX5AP, NOD2, SPC25, TPST1, AFF3, MID2, CTSL, FAM153A, SLA, NFASC, GINS2, CCR1, E2F3, EXOC3L2, ABCB1, CDC25B, FRMD3, HTRA4, BRCA1, BCAS4, HKDC1, HINT3, GARIN1B, IQGAP3, REM2, ZNF549, RPL13, UBE2S, CHRNB2, SHCBP1, STAT2, MYBPC3, MAGEE1, PHTF1, ST3GAL6, MCM10, KCTD21, CORO2A, SMARCD3, FBXO43, RBCK1, PRAG1, LARGE1, RPS5, TK1, KNL1, LDLR, RSPH9, LY6E, RPL7, USP36, NCALD, OAS3, RPL26, CNGB1, IFIT1B, TIMM10, CSGALNACT2, ESCO2, GBA1, CASP1, GPR174, NFKBIA, MCM2, AGFG1, NEK5, USP13, ARHGEF4, EPPK1, MRTFB, DHRS13, MLLT3, CETP, CACHD1, PIGBOS1, RPL22, CHIC2, TGFB3, MKNK1, ZBED3, PDZD4, ASPRV1, KANK3, NECAB1, CD3D, CR1L, DDX60, CDC6, E2F2, ANO9, RTP4, PM20D1, MYD88, ITGA2B, RSAD2, H4C9, CPEB4, H3C4, SH3PXD2B, HHLA2, TREX1, COL9A2, ZNF571, LANCL3, CR1, MTA3, ABCG1, STAB2, GFRA2, SPEF2, IGF2BP3, SPEG, PLEKHG5, ERLIN1, SKA3, BEX1, TICRR, RADX, MASTL, DOK6, SERPINB2, BCL2A1, BUB1, DEFA4, GCLM, RASGRP3, CCNA2, CIRSR, BCL9L, ICOSLG, FCMR, H2BC9, MPRIP, SPIB, FOXI1, ADM2, LCN2, ADAM22, MBOAT2, SCRG1, CAPN8, SERPINI2, FAM8A1, TMEM123, SP110, RAB19, MORN3, KCNE5, CNIH4, CNKSR2, MNDA, PRUNE2, ZNF483, IL1RN, COQ10A, AGTRAP, LIX1, ZDHHC19, NT5C3A, GRINA, CST7, ENG, AK4, KLF5, ARG1, ATP2C2, KLRB1, DBP, MMP9, CYP7A1, ABCA9, CPEB3, TRIM2, GCSAM, PRRT4, NCOA7, ZNF662, NFATC2, RALB, TBC1D4, SEPTIN4, UBE2J1, IL21R, NUDT16, CARNS1, SPOCK2, BCL6, MMRN1, RNF157, CKLF, CCNB1, ITGAM, TFEB, MSRB3, AIM2, SOX6, ZDHHC12, HLA-DPB1, NAIP, ANK3, SP100, PID1, GGH, IL15, ZNF684, ADAMTS2, SAMD4A, NCAPG, GPR141, STUM, ECHDC3, GAPT, SHISA5, GATA2, ZNF683, AUTS2, NOS1AP, SMIM3, SAMD14, BTBD19, PAQR6, TRIM5, TTC7B, ZBTB16, TMEM177, SERPINE1, CARD16, PHF10, WNT10B, IRF7, GOLGA6C, KBTBD7, XKR3, SIGLEC6, SALL2, CYSLTR2, MGST1, SEPTIN1, DLL4, FNDC3B, RAP1GAP, MXRA8, CCRL2, MAFB, HOOK1, MCTP2, ARL11, ENO2, UST, TNFSF15, PRXL2A, GMPR, MMADHC, SLC27A2, B3GNT7, ZNF391, TRIM34, RAB32, STRC, EVI2B, BACH2, SLC22A15, SPATA6L, ANO5, ARHGEF11, FAM90A1, TRAT1, RIPK3, ARHGAP44, MYBL2, ZBED2, UBE2D1, BEX5, PIWIL4, FHDC1, GPR84, TMEM8B, BEAN1, LY6G6F, GNB4, PADI4, SPHK1, SH2D2A, CREG1, BATF2, MKRN3, NT5E, ZNF222, OLR1, H2BC17, GALNT4, EBF1, C5orf47, HLA-DMB, CALHM6, IL17RA, ARHGEF25, ACE2, DMC1, MEDAG, GPNMB, HSPG2, NLRC3, RTN1, CEP19, ROPN1B, CCDC30, ZNF286A, SERPINB1, LILRA5, DTX3L, ACOXL, RUFY4, MORC4, TNFRSF25, WDR31, ZNF239, SPATC1L, SPTA1, PTX3, SORT1, POLR1E, TLR10, ABLIM3, EIF4E3, ACSL1, SRPK1, DMRTC2, NMI, ELMO2, CDK1, TXNDC2, FBXO15, LPCAT2, CCND3, APBB1IP, P2RY1, EPHX2, PHF21A, CEACAM1, APOA2, ITK, DRC8, SLC12A7, DTX1, AGPAT2, PAIP2B, SH3YL1, ZNF80, CHCHD6, NPTXR, ALDH1A2, SCN2B, FMN1, TMEM88, CXCL3, EPHA4, APOBEC3B, NEK2, ZBTB46, BANK1, CAPG, LILRA3, IRF5, PLSCR4, HYCC2, UBASH3A, RASA4, SCN1B, SYDE2, KLHL2, MTARC1, OR52K1, CYSLTR1, HRH4, ADAT2, LDHB, COLGALT2, PPL, AEBP1, CAMP, CFLAR, H2AC13, KANK2, NTSR1, DENND11, NADK, PDE2A, LGR5, WASF1, ADAM23, ZNF749, TMEM260, FRRS1, PCP4L1, CLEC12A, LY96, TAS2R40, SP140, PARP9, H2AC8, LRFN1, PARP12, TUFT1, GLDC, TMEM255A, TIMP2, CD1C, NR3C2, SYTL4, M1AP, XK, MKRN2OS, CASP4, PTGFR, ZNF529, HP, AKAP12, CSTB, ICOS, PAPLN, TRAF5, VNN1, DYSF, AKT3, TBC1D8, MAP1LC3B2, PI4K2B, TRPV5, ZNF540, PLEKHB1, ZBTB40, AGAP9, RPS6, JCHAIN, KIFC1, TCEA3, TGFBR3, CIMAP1B, HMGB2, HPN, NOL3, RIPOR2, C2orf81, DYNC1I1, ZNF319, SFRP4, GALK1, P4HA2, FAM20C, INHBC, PXT1, C5, SLC28A3, HRH2, EPHB2, PGLYRP4, LOXHD1, ALPK3, FLCN, RHOT1, ESPL1, GK, NSMF, NTNG2, UNC93B1, SLCO4A1, CD5, KCNK5, ISG15, PRKACB, CD28, C4orf36, SPC24, SPATS2L, SPTLC2, HTATIP2, SBF2, ANKS6, UBXN2B, PTPRU, PDE7B, MAB21L3, CAMK2N1, COXFA4L3, PLCH2, CHRFAM7A, ERBB3, SLC4A7, TIGIT

Column: 41598_2022_6752_MOESM12_ESM.xlsx-significantly_regulated_genes-Gene
Caption: Expression of a total of 387 genes was significantly induced in Alpha patients and **11**  Supplementary Table 11
Genes (783): VPREB3, REEP1, GPC2, CPNE7, FUT4, ZNF154, CKAP2L, HTRA1, PLEKHD1, CIT, PRR16, MYLK, NRGN, EHD2, HLA-DOA, PIWIL4, ITPRIP, SPARC, TXNDC2, ANLN, CCIN, TEC, TRMT5, BIRC5, JAM2, CDCA8, PLCD3, GIMAP8, FAM3B, CHEK1, SCD, CACNA1D, TSPAN9, OLFM2, JRKL, ERG, CDCA2, RPA4, HJURP, KIF14, ZNF793, MOSMO, ZNF772, RAB9B, PRUNE2, DEPDC7, ATF3, ZNF749, MAOB, LDHAL6A, LHFPL6, SLC27A2, LY6E, ZNF287, B3GALT2, LCN2, LHFPL2, TMEM177, ASF1A, ZFP3, NPM3, SLC23A3, ACCSL, KANK1, RHOBTB1, PTGS1, DEPDC1, CXCR5, DBF4, HSPA4L, MSH4, ZBTB43, ALDOB, PCOLCE2, GLOD5, MSRB3, DRC11L, CISH, THNSL1, TOB1, USP2, E2F7, STIL, ATP1B2, CNKSR3, ARHGAP6, EGF, NXF3, LAP3, ROBO1, ESAM, ZNF260, MAFF, METRN, CD24, SERPING1, GEMIN6, PPP1R15A, ORC6, ANXA3, RASA4B, ZNF285, FZD5, HYKK, CDC42EP2, ZNF382, TIPE2, SNCA, NPAS2, GAS2L3, RFX8, ZNF594, ZNF582, BHLHE40, TUBB2A, ERVFRD-1, PIGA, PRAP1, SHB, C2orf81, DNAH2, ITGB3, IFITM10, CEACAM6, MYBL2, KNL1, SLC16A10, ZNF229, RAD51, PLPPR3, ZNF442, SPAG5, WASF1, MARCO, E2F1, TFAP4, EMP1, ZNF563, PIGM, SNX22, MPIG6B, AGRP, TMEM132A, NTAN1, ADAM9, TICAM1, LOXL1, ZNF226, FLRT1, PIM3, CEACAM8, GLI1, RAB44, TUBB6, DLGAP5, RHPN2, MARVELD2, PARS2, CD19, IRGQ, ALPK2, ZNF181, FBXO43, KCNK7, PTPN20, PROS1, CIBAR1, FNDC7, NFKBIZ, MAPK6, OLFM4, GTSE1, KIF23, RNASE2, ZNF616, PHLDA1, GATA1, SIT1, SHROOM4, STRIP2, ZNF418, ZNF572, WDR5B, NOCT, BBS10, LMOD2, CRMP1, ILDR2, EAF1, ZNF248, TKTL2, KDF1, EPAS1, ZNF486, DUSP10, GIMAP6, SSTR3, CCNP, LURAP1L, SPC24, PPBP, RLN2, SOWAHD, TTLL7, CDKN3, NHLRC4, ZFP37, PAQR8, DUSP4, PLIN2, LACTB2, HERC5, CHIT1, HMGB3, KLHL15, AEBP1, IGIP, SLC6A9, TRHDE, IFI44L, HOMER2, ARL4A, CBR3, EFNA3, CACNA1E, KIF15, SOCS3, KCNK5, ZNF322, ZSCAN18, FRMD3, CLU, ADORA2A, CRACD, FBN1, WDR62, ASGR2, PCDHGA4, IL1RN, SLC28A3, VSIG2, SQLE, FOS, OSMR, NEIL3, GRAP, ODAD4, E2F2, SERPINB10, SEMA7A, LBH, ZNF394, SKA3, FBLN2, ELOVL4, BCL7A, C4BPA, ICAM1, ZNF234, MELK, STAC, HMMR, HROB, ARL5B, EPGN, FDX2, LOXL4, NEK2, TTC7B, FRRS1, ELL2, SLC8A3, ZBTB42, CCNA2, RUMY3, KIF11, OR2W3, NHLRC1, ESCO2, TMEM132D, CDCA5, HIF1A, KCNE3, RHOB, SPIB, INHBA, SMARCA1, PEAR1, EPDR1, AK8, CAV1, ARFGEF3, CDK1, SPRY2, AHR, HTRA3, ZNF132, AQP10, CXCL1, ZNF415, NRCAM, SLC38A11, CCL23, TMIGD2, XK, CD69, ORC1, GADD45B, VEPH1, REC8, UPB1, ZNF225, CMPK2, GFI1B, BMAL2, CENPU, CD248, NSG1, DUSP8, IL10, LTF, OSBP2, NT5E, ZBED8L, COX20, SHISA4, PRKCG, DEPDC1B, GIMAP7, ZNF441, IL7R, EXO1, MAT2B, TTYH1, PRRT4, NOSTRIN, GCNT7, E2F8, SH3TC2, EHHADH, BTG3, TICRR, VEGFC, PTX3, NCAPG, MAFB, ZNF737, MRM1, AOC2, KLF9, RUMY2, RGCC, MCM10, KLF11, FRMD5, DYNLT5, CELA1, SLC7A5, MUC19, ITGA1, DNM1, RAB13, NUP43, N4BP3, FUT2, CD83, DOCK1, EREG, PRKAR2B, TNFAIP3, ARRDC4, MCM4, C1orf74, COXFA4L3, GINS2, ARMCX2, CFAP263, YIPF4, ANO2, NCAPG2, ZNF74, LHFPL1, VIL1, P2RX5, GAS2L1, TRIM58, UBE2V1, ZC3H12A, SLC26A3, NEBL, CNIH2, ATP8B4, ARHGAP11B, SPX, MFSD2A, SMIM18, BOLA1, ZNF547, DMC1, CD22, FCRLA, MYO5B, PARD3, ZNF566, NIBAN3, TAMALIN, PURA, GIMAP1, DNAH10, HEMK2, ZWINT, PCDH9, FCRL1, BEX1, JCAD, ABCA13, SMAD9, TPX2, LDLR, FFAR3, SERTAD2, CENPF, PLK1, TNNT1, LCN10, EPHB2, ZNF501, KLHL33, NUP210L, SLC1A2, TIPARP, SUCNR1, SH3D19, NAPA, FCMR, CPOX, SHCBP1, STOX2, SYBU, ID3, RORC, CCR7, DTL, KLHL41, ZNF780A, NEXMIF, MMP11, AREG, LRRN3, GIN1, TNFRSF10C, CTTN, ANKRD18A, CDCA4, CTU1, CD9, TMEM169, ZNF860, GPR84, ARHGAP11A, CDT1, ZNF420, ZNF347, IFIT1, MAP10, TAS2R3, JUN, WHAMM, TOP2A, RNASE3, WNT16, KPNA2, ABLIM3, CDC45, CALD1, CD3G, SLC35G5, RSPH9, PDLIM4, CENPE, LVRN, GP6, RSAD2, EPSTI1, ZNF780B, OLR1, EPOP, GRPEL1, ITGB5, UTS2, NFKBIA, MED12L, TMEM204, ZNF613, FCGBP, VN1R1, TCL1A, CD79B, OR6N2, AOC3, DRC5, MX1, ASPM, IFI44, MMP8, BAMBI, GSTM5, DUSP5, AURKB, RPP25, TK1, COL17A1, GLIPR1L2, ZNF681, CMTM5, GMPR, CR2, SMIM10, PYCR3, BUB1B, SCN3B, LPO, TUBA8, BUB1, DSC1, MYO10, MMACHC, CHRM4, KIF20A, SPC25, AZU1, CCDC150, CCNB2, DNAAF2, MUC1, CDCA3, CENPM, FBXO15, ZNF786, POLQ, RGS6, JAG1, IFNG, CDC25A, MKI67, B3GNT3, COL11A2, LAMB3, CLEC1B, SENP8, FAM110C, CRISP3, ARHGEF12, CKAP4, MYL9, GIMAP4, ZIK1, TYMS, CEP55, DISC1, TMIE, EPPK1, WDR97, LIX1, IKBIP, CDKN1A, NFKBIE, PLAG1, PRG2, RAB25, CFAP161, SLC12A7, PER1, CACHD1, MND1, SBDS, CDC6, ZBED8, COL10A1, DZIP1L, SKA1, FAXDC2, SERPINA9, HTR3A, C22orf15, PRC1, VWF, CR1L, SLC24A3, TARM1, CTSG, IQGAP3, H2AC11, CTNNAL1, ZNF696, LYPD4, LTBP1, GARIN4, RRM2, TEX38, ZNF135, PI4K2A, FPR2, CA14, CD79A, NID1, ITGA9, HTR1B, EEF2KMT, C11orf42, SLC16A13, SERPINA11, NR4A3, ZNF559, CFAP210, LTK, GPM6A, KIF4A, CETN3, ZCCHC2, OASL, MPO, LTB, SMTNL1, CD40LG, TIGD3, PDK4, SORCS2, CXCR1, KIF18B, HTRA4, ZNF419, OBI1, ZNF837, CRIP3, SIK1, RAD51AP1, MYL4, CMBL, PLAAT1, LARGE2, TRAPPC2B, CDC42BPA, CAMP, NRIP3, AMIGO1, TROAP, EPHB3, MS4A3, CDHR4, SACK1D, ZNF404, NCAPH, PKHD1L1, ENAM, PREPL, ACKR4, PLA2G4B, SPINK4, SEMA4G, NUDT12, CD177, AFF2, CRYM, FOSL1, SATB2, BCAS4, DSCC1, DIAPH3, ZNF790, EIF2AK2, RPP40, PLAU, FNDC8, PCLAF, SLC2A5, EZHIP, GPR52, SPATA21, GNA15, SLC33A2, ZNF2, ANKRD9, KIFC1, ZNF112, LMNA, ITGA2B, FCRL2, OMD, CLSPN, TTK, LONRF3, PCYT1B, KLF5, L1TD1, PPP1R14D, GPR15, GATD1, EZH2, DCAF7, OAS3, MAP1A, PTGER3, DEFA4, FAM86B1, NR4A2, TMC3, PMEPA1, PHYHD1, KIF18A, CST7, ZNF485, ESPL1, MEIS2, TGFB1I1, CDYL2, KCNJ13, LANCL3, TCN1, MKRN2OS, ZNF607, BANK1, USP44, CTDSPL, ZNF771, FLVCR2, DBP, RGS1, QNG1, TREML1, NUSAP1, PLK4, CCDC106, SAMD14, TEDDM1, OXTR, ZNF626, ANKRD53, KIF2C, PTTG1, VSTM4, CDC20, TNFRSF8, TGM4, CARMIL1, GK3, MGLL, ULBP2, BPI, DDX21, TENT5A, RYR2, PMP22, CSF1, NOXO1, APOA2, RAB42, GFAP, SLC4A10, KLF10, XRCC2, SIRT4, CFAP20DC, LIPH, HTR2B, RIMOC1, BEST3, DNAH6, RAVER2, SELP, GCNT4, AGPAT5, TP53, PCSK6, PLCE1, PGRMC1, BTLA, FZD2, RRH, ZNF470, FRAT1, LCMT2, F13A1
